Gene lists read by software from the paper's tables and supplementary files (Rummagene). Names were converted to human gene symbols, whatever the organism studied; row order is not kept.

Genes (6): SOX9, COL2A1, BCL3, GAPDH, MMP13, MMP3
Column: 41065_2026_711_MOESM1_ESM.docx-0-Gene

Paper: PMC13688781
